Paper: PMC11789395
Gene lists read by software from the paper's tables and supplementary files (Rummagene). Names were converted to human gene symbols, whatever the organism studied; row order is not kept.

Column: 12879_2025_10495_MOESM1_ESM.xlsx-Additional_file2-gene; 12879_2025_10495_MOESM1_ESM.xlsx-Addional_file3-gene
Genes (657): CALR, EEF1D, GDI2, RGCC, EEF1B2, IGFBP5, PRKAR2B, TPD52L2, RPLP2, CSRP1, GOT1, ARHGDIA, IL1RAP, GC, CANX, PTPN6, APOC3, ARL8B, CPN2, H2BC12, HSPG2, CAMP, ITGB1, BST1, PIGR, PRDX2, VCP, F7, HPR, F10, EPB41, ITIH2, F8, ITGA6, FCN2, PGM1, UGP2, LGR6, QPRT, CLTC, FAHD1, ANXA6, F5, LAMC1, FGB, SERPINA10, SERPINA11, RBP4, SLC2A1, FETUB, CRP, PON3, CALU, RAB6A, CFL1, ARHGDIB, ACTR1A, HP, KLKB1, OLA1, CDH13, MMRN1, NAPA, AK1, GOLM1, OLFM1, CPSF1, RNPEP, STRAP, ERP44, LDHA, PRDX5, RSU1, ILK, ITGA2B, COL6A1, APOD, C3, HNRNPU, IGLL1, SPTB, ENPP2, C1QC, APOF, DPP4, HPX, PDLIM5, KLC1, YWHAZ, UCHL5, RAB8A, MYL3, FLNA, ANG, ATP5F1B, AKR7A2, KRT18, CLEC3B, CORO1C, ALB, ABI3BP, ANPEP, C1RL, FGL1, P4HB, IGF2R, DOK3, TRPC5, B2M, CD163, GP6, VCAM1, PROC, APOA2, KNG1, GNB1, PPBP, SERPINA6, GSR, ICAM2, SELENBP1, CAPZB, COX7A2, SERPINB1, NRP2, FCGR3A, FAH, CCT2, HYOU1, JCHAIN, GPLD1, H4C9, TNC, TBXAS1, PEPD, POSTN, ARPC2, TPM3, AGT, PPP2R1A, CDH2, MCAM, PRDX6, TLN1, IGFBP3, OAF, CORO1A, SERPINA5, PRG4, PCYOX1, LBP, RPN1, ATP5F1A, ESD, EFEMP1, HABP2, ACTG1, ANGPTL3, C1R, DNM1L, RPS27A, PF4, HSPA1A, C4BPA, CCDC126, DNM2, XPNPEP1, C2, STIM1, ARPC3, OIT3, CFH, ANK1, SERPINF2, SEPTIN6, CAPZA1, MRC1, VCL, IGFALS, CD5L, GSN, CNDP1, ALDOA, APOC2, PDS5A, MBL2, SERPINA1, HGFAC, NAGLU, KIT, EHD3, C1QB, HADHA, PSMB4, AZGP1, ABRACL, VRK3, PDLIM1, AHCY, RAB14, ZYX, ITIH1, AHSG, HSPD1, NHERF1, CTBS, MPP1, C8G, LRRC59, PLTP, PUS7, TGFB1I1, KRT1, YWHAG, S100A6, DIAPH1, ITIH3, TUBA1B, APOC4, B4GALT1, NUCB1, S100A4, CST3, PRCP, CFD, SERPINA4, STK25, SELP, APOM, WBP2, PDLIM7, COLEC11, APCS, STOM, ITIH4, LCP1, PROZ, SPARCL1, YWHAE, CHGA, SELL, CFHR2, PSMC3, VNN1, C4BPB, CALD1, RAB7A, ASGR2, HBG2, BTD, ETFA, OSTF1, ACTN4, S100A11, LAMP2, GDI1, SELENOP, C5, GANAB, MASP2, GSTO1, CTSB, ATRN, BPIFB1, APP, CD44, ACTR3, SDC1, CRNKL1, DCTN2, MDH1, ACTC1, ECM1, ATP2A3, QSOX1, MYH9, IGFBP6, YWHAQ, THBS1, PECAM1, VTN, SPTA1, TUBB, PTGDS, FGA, HLA-A, LCAT, AMBP, C8A, PI16, ACO2, PEBP1, ACTN1, CRTAC1, ALDOB, PGAM1, FCGR3B, LCN2, EEF1A1, GNPTG, PLXND1, CS, EIF4A1, CNN2, FGFR1, IL6ST, CAT, ARHGAP1, CCT6A, RARRES2, RAB1A, SEPTIN7, SH3BGRL, BIN2, PCBP1, SHBG, NME1, LTF, LTA4H, COL5A1, IHH, GP5, TALDO1, WDR1, MAPRE1, CR2, NCAM1, GSTP1, PYGL, MAPRE2, CHL1, UNC13D, CAPNS1, CDH1, HSPA4, PON1, DBI, CUTA, CTSD, TUBA4A, TCP1, FN1, FGL2, PCSK9, SERPINA3, RAP1B, HLA-B, PRKAR1A, SERPINF1, PRDX1, PRKCSH, CFB, TXN, TYMP, SLC3A2, LGALS3BP, SEPTIN2, VASN, MMP2, HYAL1, CAPN1, FUCA1, TPI1, CAPZA2, SOD3, TXNDC5, PROCR, PRSS3, PSMA2, VASP, CPN1, PSME1, APOH, OMD, APOL1, SAA2, PODXL, ANXA5, PLIN3, LRP1, HK1, ARF3, THBS4, C6, YWHAB, COLEC10, CETP, HSPA5, HBB, SOD2, SAA1, GLOD4, FCN3, IGFBP1, CCT4, SERPIND1, HRG, PSMA7, GPX3, GP1BB, MTPN, LGALSL, TUFM, STIP1, LDHB, MYL12A, COL6A3, ADGRF5, OGN, ADGRL4, RAB1B, PEBP4, CAND1, PARN, KRT16, MASP1, APOC1, PSMA4, EXTL2, COMP, NAP1L1, C4A, RANBP1, F2, ANGPTL6, PDCD6IP, TUBB4B, CNTN1, APOB, DSTN, SERPING1, NID1, LTBP1, PPIA, CFHR1, ATP5PO, PARK7, MMP9, PRAP1, CDC42, APOA5, TKT, SLC4A1, GPI, C1S, SOD1, DPEP2, PSMB1, INF2, MYL9, KRT6A, PARVB, KRT5, PLXNB2, CACNA2D1, CFHR5, YWHAH, TTR, PKM, LIMS1, MINPP1, C4B, CA2, CNTN4, GCN1, BASP1, NRP1, ACE, PGLYRP2, CAP1, TNXB, DSG2, CTSH, ECI1, BCHE, ICOSLG, FCGBP, CFP, UNC45A, PGK1, APOA1, BLVRB, SPP2, AFM, A1BG, IPO5, ISLR, PSMB5, SPARC, FUCA2, C8B, LUM, SRGN, HEG1, MYO5A, FBLN1, C7, MPO, PLEK, PSMA5, TUBB3, C9, NUTF2, SLC25A4, RFLNB, HSPB1, F11, GLIPR2, PTPRJ, ICAM1, LRG1, ALCAM, IGLL5, RAB27B, ANXA1, ORM1, SERPINA7, NCK2, S100A9, CA1, A2M, ADAMTS13, L1CAM, CKM, CFHR4, AMMECR1L, EIF5A, CAVIN2, FHL1, CBR1, GP1BA, KIF5B, GAPDH, MAN2A1, PCOLCE, H2AC20, C1QBP, CP, ORM2, KPNB1, CLU, ALDH3A2, FLT4, ARPC1B, FBLN5, ENO1, HBA1, HSP90B1, ITGAM, PDIA3, IDH1, B4GAT1, ACTB, CFI, PFN1, TPM2, MAN1A1, KRT9, MUC16, ADIPOQ, H6PD, MYL6, CSF1R, PLG, CLIC1, HSPA8, PRDX3, CD14, KRTDAP, MDH2, TFRC, ST13, PPIB, CCT3, F9, EHD1, KRT14, LILRA3, SAA4, ANTXR2, ESYT1, HSP90AB1, PROS1, FERMT3, PDCD6, HPRT1, F12, GGH, ADGRG6, CD109, CD226, PAM, VWF, MSN, KRT2, TUBB1, ATIC, TF, C1QA, B3GNT2, APOE, PDIA6, EIF4H, F13A1, MRC2, PAPLN, TUBA8, TGFBI, TPM4, ERAP1, HBE1, CPB2, PLXDC2, APMAP, DBH, SERPINC1, SH3BGRL3, RNH1, UBA1, HSP90AA1, PLEKHA4, PGD, SLC2A3, AARS1, S100A8, FBP1, ERP29, TMSB4X, ACTBL2, HSPA9, ITGA2, NME2, F13B, PGRMC1, NEO1, PTPRG, PSMA6, PNP, ATP2A2, CDH5, CTCF, TAGLN2, FGG, ITGB3, STXBP2, ACTR2, WARS1, FTL, MARCO, MST1, KRT10, CTSL, CDH6, IDH2, IQGAP2, UGGT1, RAB10
